Paper: PMC13539907
Gene lists read by software from the paper's tables and supplementary files (Rummagene). Names were converted to human gene symbols, whatever the organism studied; row order is not kept.

Column: v1.xml-Table_1-Targeted_Points
Genes (9): ASS1, EZH2, GLS, IDO1, LILRB2, MAT2A, PHGDH, PRMT5, ROS1
